Paper: PMC11024142
Source: Rummagene, which extracts columns of genes from supplementary tables. Genes are given as human symbols even where the study used another organism, and not in the table's order.

Column: 41467_2024_47195_MOESM5_ESM.xlsx-SuppData7-Unnamed_1
Genes (213): TAL1, HSD17B3, LRRK2, BRAF, NDRG1, ALK, CEP43, ERCC2, MYC, CDYL, SETDB1, ADGRD1, KMT2C, ERCC3, FGFR1, SRGAP3, PRF1, BLM, GNAQ, CCDC6, RECQL4, TRRAP, DDX5, PCDHGA3, HLF, KRAS, CRTC1, RIMS2, CASP8, ROS1, COL1A1, NTRK3, ELN, AKAP9, PTK2, MED12, CDH11, PCDHA4, LRP1B, GUCY1A2, NOTCH2, NUMA1, HOXA11, CHD6, PRDM1, EP300, FOLR1, MAP2K4, TSHR, PIK3R5, PER1, NONO, CSF1R, NTRK2, NF1, H3C2, PIK3CA, CIC, WRN, IDH1, ARID1A, PDGFRA, KL, ARNT, ZNF521, MSI2, LTBP3, DICER1, RAP1GDS1, FUS, RALGDS, HECW1, SMARCB1, CD74, GRID1, EPHA5, RANBP17, FANCD2, CBLC, KDR, ATR, PAX5, TET2, NFKBIA, SMARCA4, WAS, CCND1, FGFR3, NCOA4, CIITA, JAK3, LTBP2, KMT2D, ERBB3, MLLT6, TYK2, IGF2R, NUP214, ABL2, PATZ1, PAK5, CHD5, PSIP1, ARHGAP26, PBRM1, FOXO3, FANCE, SYNE1, RARA, BUB1B, GPR55, KDM5A, KNL1, CDK12, MAP2K1, PCDHGB1, NSD2, CNTRL, FLCN, SPEN, PCM1, NUTM2B, ARID1B, EXT1, SETD2, ASXL1, MSN, NOTCH4, NSD1, PICALM, RASGRF1, MTOR, MUC16, PPEF2, STAT3, NFKB2, PRKDC, ATRX, HOOK3, ZNF2, PCDHGA1, SUFU, PIK3C2B, GMPS, PTEN, LIFR, ITK, ATM, TCF7L2, BCOR, TET1, PRRX1, RNASEL, KMT2A, TRIP11, FBXW7, NF2, PTGS2, MN1, FANCA, XPC, CYLD, NOTCH1, CLTCL1, SF3B1, KLF6, ABCC1, KAT6A, TTN, APC, ARID2, PCSK7, AURKA, BAP1, IGF1R, HIP1, FLT4, BCR, TCF12, CREBBP, PTPRD, PALB2, NUP98, MLLT10, TP53, CBFB, RPTOR, SOCS1, RUNX1T1, CDH1, XPO1, AFF4, HOXC13, NIN, CDKN1A, FGFR4, P2RY8, GRIN2A, PCDHA3, CTNNB1, ZMYM2, MAP2K2, ARID4A, BRD4, STK38, MRE11, PAX2, AR, FANCG, PDE4DIP, RUNX1, PCDHGA5, MSH6
